Paper: PMC9995140
Source: Rummagene, which extracts columns of genes from supplementary tables. Genes are given as human symbols even where the study used another organism, and not in the table's order.

Column: v1.xml-Table_1-Protein
Genes (7): MYH14 RASGRF1 WDR3 MXD4 TTLL13 CDX1 AFAP1L2
